Paper: PMC7003082
Gene lists read by software from the paper's tables and supplementary files (Rummagene). Names were converted to human gene symbols, whatever the organism studied; row order is not kept.

Column: 645.nxml--Associated_Gene
Caption: loci in CABP5 are shown. Results are pictured in Figure 5 and included in **Table 7**  Statistically Significant Obesity PheWAS SNPsNEGR1CABP5KLRB1TDHFAM167A
Genes (7): FTO, KLRB1, PFKFB3, FAM167A, NEGR1, CABP5, GRIN2A
